Paper: PMC11954824
Source: Rummagene, which extracts columns of genes from supplementary tables. Genes are given as human symbols even where the study used another organism, and not in the table's order.

Column: mmc2.docx-2-Oligonucleotides
Genes (10): POU5F1, LRP8, RRM1, MYC, GAPDH, NANOG, FUT4, ALDH1A1, CCND1, RRM2

Column: mmc2.docx-2-Sequence_5_to_3_1
Genes (9): POU5F1, LRP8, NANOG, RRM1, FUT4, RRM2, ALDH1A1, CCND1, MYC
